Paper: PMC6850960
Gene lists read by software from the paper's tables and supplementary files (Rummagene). Names were converted to human gene symbols, whatever the organism studied; row order is not kept.

Column: JCMM-23-8381-s001.docx-2-Symbol
Caption: reagent (Takara) in a QuantStudio 7 Flex Real‐Time PCR System (Applied Biosystems). Primers (Table **S2**)  Click here for additional data file
Genes (348): PDGFB, DKK1, BAG3, WEE1, PMVK, ANXA1, CHCHD5, RFX2, IFNGR1, NDUFB7, DNAJB4, CXCL2, COL4A5, PTGS1, TIPARP, PLEKHJ1, PLAUR, JPT1, FHL1, HBEGF, POU5F1, BCL3, NFKBID, FOSL1, ABCG1, TSPYL2, POLA2, SPC25, SLC61A1, NR4A3, PPP1R15A, EGR3, TWIST1, SEMA3B, VAV1, ENTREP1, DPT, CEBPD, CCDC167, GPATCH4, LDLR, ZNHIT2, FEN1, TMEM238, SPRY1, INSIG1, SLX9, PAK3, TIMM22, CPSF1, ITGB2, E2F2, CHRD, DLC1, CLDN4, AGER, ARID5A, ATXN7L2, TCIM, CCN2, HSPB7, GPAA1, BTG1, SERTAD1, ABCC9, ERF, TRIO, TMEM37, NUDT1, GADD45B, ELF3, SLC33A2, EIF4EBP1, TMEM160, CDCA2, ESM1, CNN1, CD55, GMFG, CNKSR1, RERG, SOX9, PPP1R10, C1QTNF6, CCNB2, KLF5, NAMPT, SPIB, BIRC5, PPP1R15B, RALGDS, CDCA5, RNF122, SELE, CCNL1, B3GALT6, SRF, MYADM, ZFAND5, S1PR4, ACP5, ZNF775, PER1, GABARAPL1, SERPINE1, GPRC5A, CAPN6, SLC22A3, EXOSC4, CACNA1H, APEH, C1QA, C1orf122, DLL1, POFUT2, ZSWIM6, GATA6, KMT5C, TGIF1, SDHAF1, CD69, PFKFB3, MRPL54, ZC3H12A, IRS2, LGI2, ITGA7, CLK1, JPH2, F12, CYP3A5, CD83, USP43, DUSP6, FBXW9, WWC3, LLGL2, BHLHE40, COMTD1, OVOL1, PTGIS, FUOM, CHMP6, ZNF558, CEBPB, RGL3, FRMD4B, TOM1L2, IFRD1, RPL39L, ELN, EPOR, NFKBIA, MRPS34, CD7, IQCN, ITPRIP, ENO2, CYBB, ADAMTS1, TP53INP2, MXD1, NKG7, R3HDM2, ARC, PLAC9, LTF, JCHAIN, NRBP2, ATF3, KLF4, SCGB3A1, POU2AF1, RAP2C, DNAJB1, VEGFA, PAN3, AP2S1, PPP1R12B, OPHN1, JUNB, RRM1, GEM, ZFP36, TNNC1, RGS16, LIF, CLK3, PIM3, NUDT18, NFATC1, CHKA, ERRFI1, NR4A1, BORCS6, SPRY4, KLF6, TAC4, POC1A, MTMR11, GCHFR, EGR2, SLC2A3, TMCO4, SDSL, PER2, DGKD, KLF2, SAC3D1, CELSR1, FOSB, SDF2L1, TSC22D2, ZNF331, TMEM184A, MZF1, MRPL14, BCL6, MAFF, TNFRSF12A, UGCG, REXO1, CDC20, NFASC, S100A9, XTBD1, MCL1, CACNA1C, RGS2, GBP1, TIPE3, MZB1, SOCS3, SS18L1, VPS18, AASS, MIDN, NFATC2, SF3B5, NFKB2, ZNF83, SHISA9, WHRN, HPX, SUN1, THBD, PMAIP1, NRP2, PLIN5, VWA3A, INPP5E, CSRNP1, CDT1, SLC38A2, SNX9, TMEM121, SLC2A1, GNLY, PEX11G, IL33R, NDP, BRINP1, ALKBH7, GPATCH3, CCN1, DUSP5, DCTPP1, C2CD4B, SHANK3, RAB5A, TOGARAM2, PYCARD, EFNA1, MRPL37, ZFYVE28, CSF1, GLIS1, MRPL27, NDUFS6, EDN2, CELF6, EPHA2, CORO1A, ADAMTS8, EMP1, DENND4B, SEC31B, MIDEAS, MICAL3, CMYA5, CLPP, C11orf96, PXDC1, ETS2, RNF19A, KDM3A, ADM, PLK3, CAPN15, SLC16A13, TNFAIP3, MSRB3, DIO2, IFI27L2, RND3, KSR1, RHOB, SGK1, DUSP2, PRELP, CCDC40, ULK3, IER5, USP54, NTHL1, CKS1B, ITPKC, PDE4C, POLD2, DUSP1, S100A4, USP5, JUN, GJA4, DUOXA1, RNF187, NR4A2, PIM1, TLNRD1, IER3, NCOA7, CIB2, TRIB1, SCNN1B, RGCC, ISOC2, CES4A, CD14, PLA2G6, F3, SULT4A1, RGS1, PDLIM3, PHLDA2, THBS1, GADD45A, VSTM4, VPS37B
